Paper: PMC12480839
Source: Rummagene, which extracts columns of genes from supplementary tables. Genes are given as human symbols even where the study used another organism, and not in the table's order.

Column: 41598_2025_18394_MOESM1_ESM.docx-18-Protein
Genes (17): FCGR1A, FCGR3B, KIR2DL1, KIR2DL3, KIR2DL4, KIR3DL1, KIR3DL3, KIR3DS1, KLRB1, KLRC1, KLRC2, KLRC3, KLRK1, LILRB1, LILRB2, NCR3, TIGIT

Column: 41598_2025_18394_MOESM1_ESM.docx-21-Figure
Genes (7): KIR2DL1, KIR2DS1, KIR2DS4, KIR3DL1, KIR3DS1, KLRC1, KLRC2

Column: 41598_2025_18394_MOESM4_ESM.xlsx-Figure_3A-Unnamed_0; 41598_2025_18394_MOESM4_ESM.xlsx-Figure_3B-Unnamed_0; 41598_2025_18394_MOESM4_ESM.xlsx-Figure_3B_Ratio-Unnamed_0; 41598_2025_18394_MOESM4_ESM.xlsx-Supplementary_Figure_5C-Unnamed_0; 41598_2025_18394_MOESM4_ESM.xlsx-Supplementary_Figure_5C_Ratio-Unnamed_0; and 1 more
Genes (5): KIR2DL2, KIR2DL3, KIR2DS1, KIR2DS2, KIR2DS4

Column: 41598_2025_18394_MOESM4_ESM.xlsx-Figure_6C-Unnamed_0; 41598_2025_18394_MOESM4_ESM.xlsx-Figure_6C_Ratio-Unnamed_0
Genes (7): KIR2DL1, KIR2DL2, KIR2DL3, KIR2DS1, KIR2DS2, KIR2DS4, KIR3DL1

Column: 41598_2025_18394_MOESM4_ESM.xlsx-Supplementary_Figure_5B-Unnamed_0
Genes (21): FCGR1A, FCGR3B, KIR2DL1, KIR2DL2, KIR2DL3, KIR2DL4, KIR2DS1, KIR2DS2, KIR2DS3, KIR2DS4, KIR3DL1, KIR3DL3, KIR3DS1, KLRB1, KLRC1, KLRC2, KLRC3, KLRK1, LILRB1, NCR3, TIGIT
